Paper: PMC10308159
Source: Rummagene, which extracts columns of genes from supplementary tables. Genes are given as human symbols even where the study used another organism, and not in the table's order.

Column: mmc1.xlsx-Sheet1-Gene
Caption: Multimedia component 1
Genes (7): DNAH6, DNAH11, TTN, DNAH5, ODAD2, RSPH4A, DRC1
